Paper: PMC12431762
Gene lists read by software from the paper's tables and supplementary files (Rummagene). Names were converted to human gene symbols, whatever the organism studied; row order is not kept.

Column: medi-103-e39300.nxml-Table_5-Pathway
Genes (7): CCL24 DVL3 OCA2 PSMB9 RORC TNFRSF17 VAV2

Column: medi-103-e39300-s002.xls-Sheet1-Table_S2_Univariate_Cox_regression_results_of_pyroptosis_genes
Genes (30): AIM2 APAF1 BAX CASP1 CASP3 CASP6 CASP9 CHMP2B CHMP4A CHMP4C CHMP6 CHMP7 EGFR GLMN GPX4 GSDMA GZMA IL18 IL1A IRF1 NLRC4 NLRP12 NOD1 PJVK PKN1 PKN2 PLCG1 PYCARD TNF TP53

Column: medi-103-e39300-s002.xls-Sheet1-Unnamed_3
Genes (29): AKT1 BAK1 CASP4 CASP5 CASP8 CHMP2A CHMP3 CHMP4B CYCS GSDMB GSDMC GSDMD GSDME GZMB HMGB1 IFI16 IL1B IRF2 MEFV NAIP NEK7 NLRP1 NLRP2 NLRP3 NLRP6 NOD2 PRKCD TIRAP TP63
